Paper: PMC12550012 (part 2 of 2)
Gene lists read by software from the paper's tables and supplementary files (Rummagene). Names were converted to human gene symbols, whatever the organism studied; row order is not kept.

Column: 41597_2025_5964_MOESM2_ESM.xlsx-sup_table2a_deleterious-Unnamed_5
Genes (1736): FILIP1, ARID4A, PLCL1, TMEM169, SH3BP4, MASP2, SLC22A16, UGT2A3, ERI2, CYP24A1, MYH1, LONP1, KCNE2, DNAAF11, POLI, USP21, PYGL, STYXL2, TSSK3, SNX25, COX15, DSG1, WDR33, SHROOM3, DUSP5, DIP2B, NPHP4, SLC35G2, KRT75, CHRNA9, AQP7, OSMR, SPAG17, LRBA, OR6C75, IL11RA, DNAJA4, COQ8B, LECT2, ZC3HC1, CCHCR1, RPS6KB2, ACOX2, MMP20, CLEC11A, CLDN20, CNTN2, RRP1B, VEPH1, FCER1A, CDH1, MYO1A, SUOX, SLC6A20, MYO3A, PAH, NDRG4, KRT3, TOR1AIP1, ELOA2, CARD14, POLE, PIGW, LOXHD1, PKN3, SOAT1, PM20D1, CNBD2, LIPE, PTPRF, MESD, VWA7, VRK2, TEP1, ANKLE2, SLCO1C1, PCDH12, RRS1, TARBP1, UMODL1, BOC, CRYZL1, LRIT2, KRT26, ADAM19, SH3TC2, MLPH, WSCD2, HRC, GALC, CCDC102B, CPT1B, ABCC3, NLRP9, OR4L1, CUX1, CR2, TENM4, GAS2L2, TREML4, TRAK1, ITGAE, ATP10D, ADAMTS14, KL, HTR2A, TNS3, MYBPC1, GAK, LGALS3, MKS1, BLK, MYO1E, TAS2R8, CCDC27, LTN1, CFAP43, MAP1A, INPPL1, ANKZF1, MYO18B, PDX1, NUP153, DEFA4, EGFLAM, ALDH7A1, LRRC34, SLC26A7, DRC5, POLM, FERMT1, ITSN2, CD5, KIF18A, ST7L, CKAP2L, SYNE1, NBAS, ZNF541, CMKLR1, FUT2, NSMAF, ABCA3, FRZB, SULT2B1, USP6, ACP6, SCUBE2, GDA, CIB2, EPHA2, ZNF804A, ODAD1, MST1R, GFM1, CPZ, BTN2A2, SLCO1B1, FRMPD2, SLC14A2, MMP9, NEIL2, MAP4, FAT1, GPX2, GSDMC, ZNF19, FBXO43, ZNF808, BRIP1, OR51V1, TPD52L3, BTNL2, PCSK1, ETV4, KIF18B, AARS2, WHRN, ZPBP2, IP6K2, MKI67, GNRHR, CRMP1, KRT16, ADAM22, KIF26A, TAS2R9, FBXO40, ERAP1, CHAT, DLG5, AIRIM, COL16A1, PKD1L1, KRT19, CHD6, CALML3, COL5A3, SLC17A5, B4GALNT3, ALG12, TMPRSS15, RGS11, HPX, HHLA2, RAD1, PIP, ERAP2, RBM46, ARRDC4, ADGRA3, OR4B1, TMEM260, COQ5, SLC7A2, HDAC5, RIN1, SEZ6L2, P3H3, CYP4F11, ADAMTS5, CARMIL2, KNTC1, UGT2B11, TGM6, KDM3A, PARP12, GHR, PDLIM5, BSG, MFSD6L, AHNAK, FABP7, ANKS6, NBPF3, ADGRA2, DSP, LMF1, PKP1, ECI2, RSPO4, ZC3H3, GPT, ATP6V1B1, STK36, CAPS2, SLC5A4, SMTNL2, NHERF1, VCAM1, OR5H2, DXO, OR56B4, ARMS2, MYO15A, CDC25B, GLI2, SRGN, PLXNA2, NLRP10, MYBL2, CPNE1, CEP152, PCDHB11, ADAMTS13, ACR, POMGNT1, ZNF644, TMPRSS7, NSG1, PATJ, ITPRIP, PDE11A, RTBDN, TSC2, EFCAB13, PASK, IL2RB, TENM3, OR5I1, OBSCN, TTC3, ADAM7, OR10H3, CBR4, SLC26A1, SLC17A1, UTP4, CAPN10, ANKRD44, G6PC2, GZMK, TEX38, FCER2, LMOD3, MCM4, SLC2A1, RIC8B, SHANK2, RSPH14, TMEM184A, LIPI, GRID2IP, IL17F, UBQLN3, SYNPO2, LAMA5, PITPNM1, GADL1, COL12A1, PDYN, LDLR, ABCB6, ABCC1, ZNF256, MSTN, DEFB119, GRIN2A, LGR5, ACACB, PEX11G, CNTN4, CAPN13, TMEM255B, TYK2, MLC1, SLC22A4, FBXO36, CSMD2, LIPG, NIPAL1, NOD1, OR5K3, GALR2, MIIP, PLIN2, DDRGK1, CELSR3, TMCO6, SLC4A5, CPA3, KRT77, CYP4A22, CIB4, UBXN11, PRRC2A, CSRP3, TDO2, ADAMTS2, IFI35, SP110, SNCAIP, SLC17A8, BDP1, TTC7A, PCM1, ADGRV1, ADAMTSL4, ATP8B1, COQ9, CREB3L2, AKR1E2, TG, PER2, ACVRL1, CCDC191, PFAS, NUP214, TAS1R2, PHLDB3, ZNF212, IL23R, DRC2, EXOC1, DUOX1, CDH23, FBN3, FERMT3, EPHA10, WFS1, DMRT3, COQ6, DLGAP5, SULT1C2, STYXL1, FPGS, OR2C1, PCSK7, MITD1, SPATA6, FANCD2, LRP8, FSD1L, SIGLEC1, CDC42BPG, USHBP1, MATN3, ACAT2, GPI, GPNMB, DTNA, FMNL2, TRPM6, SLC12A3, ERCC8, BCL2A1, NCOA3, TRPM4, LPIN3, TRPM8, ANK1, NOTCH3, TNNT2, MMS19, GPR151, RASAL1, GAA, ITIH1, NTRK3, LTBP1, DAB2, USP54, AKAP3, BRD10, SUCLG1, ATP6V0A2, SLC17A9, RFC1, CTSF, MPP3, SLC10A2, ABHD5, CA6, CD300C, RIMS2, NDST4, TMPRSS4, SYCP1, FAM149A, OR10V1, LTBP2, FAT3, PRKAR2A, SLC38A6, AGER, KCNG4, PCK2, FAT2, PROKR1, CSMD3, SERPINA1, CRISP2, ZSCAN26, UTP6, CSGALNACT1, IL17RD, CRCT1, KNL1, POGLUT3, MICAL3, COL9A2, INSR, STX2, OR2M4, RPL3L, MAN1B1, RPS6KC1, CYP4V2, TTLL2, AGL, CHRND, MANBA, MFGE8, CLEC10A, FLNC, CAPN2, ADAM2, CFB, TGM5, ITGAD, PSMB8, FAN1, MACC1, ADPRHL1, PTPRB, SLC13A2, TRMU, GOLGA3, AUTS2, HFM1, BSND, MYPN, NAGS, EPHA8, PODXL, GSR, CYP3A4, F11, NPHS1, FSCN3, RNF39, MYH13, GLB1L2, NWD1, ANO10, GJB7, TRIM45, NUP188, LRPPRC, ARMC6, SCRG1, PTCHD3, ATG4B, COL3A1, ROBO3, TBC1D9B, STING1, KIF1B, BCLAF1, PIGC, SEMG2, ABCC2, SIRT4, PARP15, HRG, FREM1, BCO2, CFTR, TLR1, CDK18, SLCO1A2, SLC45A2, FYB2, MX1, CETP, SDHB, FANCL, ALDH3B1, ASPM, FGG, HCLS1, UGT2B7, OPLAH, DLEC1, HAS1, NAPRT, ZNF836, OR51B6, TULP4, SULT1C3, SDCBP2, UNC13D, RPGRIP1L, PKHD1, BMP8B, PIK3C2G, CHAF1B, ROS1, NOS3, SLC38A8, FSCN2, OR52A1, DIS3L2, SVOPL, APOH, YY1AP1, PLTP, DSG4, PYGM, KIF2B, CNGB1, ZNF276, PTCH2, CHST8, PDZRN4, MCM10, FCN1, DSG3, DIP2A, RGS12, GANC, NOC2L, INPP5B, AGTR1, PLA2G3, HOMER2, GPR107, MEGF6, BAG3, ZNF577, RNF103, MEGF8, PRSS12, UNC45B, NEBL, HTR1E, CLIP1, DNAJC30, SETBP1, SPG11, TSEN54, BRAT1, TAS1R1, RDH12, APC2, IGFALS, UBA7, LHCGR, PPM1N, SNRK, ACKR1, ALPK2, EVI5, OR13F1, CD74, CACNA1H, ITGB6, MMP14, FARP1, PRF1, MROH9, FANCA, RAB11FIP1, ART3, FBP2, ATP10B, PIK3C2B, SIGIRR, ABCA5, HABP2, NEU2, COMP, DDHD1, COLEC12, TIAM2, MAP4K2, OR4X1, GPANK1, ADIPOQ, PLA2G7, CD3G, MRI1, PPID, SLC26A2, TMT1B, TEX9, ZNF732, SRP72, COL18A1, C7orf57, PKP3, DHRS7C, CSF2RB, TGM2, AK7, EFL1, PTPN13, KLK12, HIP1R, RPP40, PIEZO1, HERC3, CFHR5, MED12L, ESPNL, DNAJC13, SLC7A14, MYO15B, SERTAD4, BRICD5, DPP7, MBL2, CTSB, SYNC, EPRS1, BRD4, PLAT, SPTAN1, ZPBP, KIF21A, TRIM26, PALMD, ZBTB24, CFAP57, TMC3, TECPR2, ADAMTS1, SLC22A10, CD109, FASTKD2, PBX3, OR6A2, TMC6, GDF9, IRF5, EVC, RUNDC3B, APBB2, SH3TC1, SI, CPNE6, NBN, TBX5, IFT74, AOAH, SPTA1, XRRA1, GPRC6A, MACF1, RGS22, GUCA2A, GIMAP8, CPVL, CYP26A1, MOAP1, RAD51B, COG1, SPPL2C, NECTIN3, FARP2, TIRAP, SLIT3, AMPD3, KRT40, MUS81, XDH, HLA-F, LAT2, PRDM4, RFC4, AIFM2, SLC4A4, SERPINB8, ZNF225, MYH2, WDFY2, GHRL, EPB41L4A, FAAH, CTRL, ZMYND10, ANGEL1, PAX4, CC2D2A, TBC1D4, HAVCR2, SPMIP7, CLCN2, MAP7D1, PIWIL3, CCDC142, UNC45A, PRIMPOL, IQGAP2, KATNIP, HTT, ZDHHC4, LAMB1, GPSM2, CYP19A1, TSR1, SEC31B, DYNC2H1, LMOD2, ARHGEF28, SLC38A11, SMYD1, GLI1, IL1RAP, RAX2, GPRIN3, OTOF, IGDCC4, TNFAIP3, RFX7, NCOA7, GLDN, ODAD2, HR, WNT10A, OR51B5, VCAN, SUMF2, UBR3, SGCA, IFT81, TMEM175, CHPF2, MTMR14, RSPH1, BMS1, SDHAF4, SLC2A7, IFT27, B4GALNT2, CMYA5, EXOC4, NDUFA10, PARP1, ENG, CBLC, VWA8, PAK1IP1, RAPGEF3, PHGDH, ALG8, CCDC141, IGF2R, ANXA9, RDH11, BLVRA, VWA3B, ASCC3, TTLL11, HADHB, AKAP6, SLC5A9, MYH6, TESMIN, ALX3, HAUS5, ALPK1, GLP1R, CLIC5, PTK2, NEXN, LGALS2, DEUP1, VPS53, URB2, SLC6A13, ACTR3C, GALNT16, PDGFRA, PAK5, NUCLEOLIN, SUCLA2, SLC28A2, TEKTL1, SLC39A2, KRT74, DCHS1, IFT38, ZNF419, RD3, ACSM3, ACCSL, LRP2, RECQL, MTARC2, PRR3, LBP, ODC1, SPATA16, KIDINS220, NRG3, ZNF559, PLBD1, SPEF2, NPSR1, FANCM, HPS5, PTPRZ1, DCSTAMP, ST18, PPARGC1B, ATP13A5, ZC3H14, OR52N4, LRGUK, CYBRD1, SMC5, ACP7, MROH2B, BCR, MLH1, NOL8, IL1R2, IL17RA, SLC44A2, MTHFR, NPR3, PEX6, PNRC1, IFITM5, SAMD12, TMCO5A, SGCB, CCDC15, CHTOP, IGSF10, KIAA1217, HTRA3, NR2E3, OR6V1, DYM, ADGRL3, TRAT1, ATG7, ABCB1, OR6S1, RHBDF2, PLOD3, KRT5, SPRY4, SP7, SLC47A2, IQGAP3, UGT2B10, ATP10A, PRSS55, MYH15, MAN2A1, MTHFD1L, HYAL4, TEX36, CNTN6, WDR35, SLC22A5, TAF1C, GLT8D2, CFHR2, SLF2, FHDC1, FYCO1, GSDMA, GSN, NAT2, MAG, TIMELESS, GCNT1, PALB2, NAV2, F5, CCDC174, GCDH, ANO3, NOTCH4, LOXL2, CRELD1, NAALAD2, ENPP1, KRT13, ABCD4, WASHC4, H1-6, SYT8, FGF22, KRT6B, CRAMP1, THSD7A, DOCK8, FHOD3, CCL1, ALG10B, FZD10, CST11, TANGO6, DAP, SLC22A9, CDH3, SAXO1, MAP4K1, SLC35G1, SMPDL3A, CEP170B, TTLL12, MRPS5, ACO2, CYP2A7, GRXCR2, MPND, SPTB, ARHGAP9, DNAH7, DHTKD1, USH2A, TECPR1, CLPTM1, WDR17, RIMS1, GBGT1, MMP11, SELENOO, EPS8, FAT4, TEX47, DGKD, PIBF1, ENTREP3, BCAS1, EIF2AK4, TBX10, P3H1, SCML4, SLC22A1, KIF2C, IL24, POT1, KIAA0513, GRK4, QARS1, OR7A17, RNF148, ALKBH2, TRIP11, TOPAZ1, TAF1L, CCDC88C, OR2H2, HMCN1, ZFYVE26, COL7A1, AXL, FLT4, LRP1, DLG1, DUSP15, SNX1, BPIFA3, TCF3, GTF2H4, TRIM46, AKR7A2, LRRFIP2, APOBEC4, PIK3R6, ITGB4, LRSAM1, KCNU1, CIMAP1C, TPSD1, LCA5, FGL1, DCST1, PTPRR, C1QBP, RHCE, ANKK1, RSPH4A, PTCH1, OR2H1, FAM171A1, CD163L1, VPS16, GTF3C1, PLCD4, FAH, APOL1, IFT56, MYOM1, PIGN, EXO1, MIA3, TMEM132B, MYO6, VPS13B, ACADS, TUBB1, NWD2, DMP1, REV3L, VEGFC, CPA2, S1PR3, IFT122, USP8, THBS2, AP1S3, KIF23, SEZ6, SGK1, EVC2, TNC, MCM2, KIAA0586, IL17B, DPYD, MTUS1, MRPL22, ASAP3, TCTN1, KIF6, ATP7B, CILP, UTP20, C2CD4C, PDPR, SMPDL3B, DSE, MYO5C, GLT6D1, GATA6, DUOXA1, FIRRM, NECTIN4, ATP8B4, SREBF2, OAS3, SPINT4, CFAP74, ANKFY1, EFCAB7, WNK4, FCRL3, DRC7, MYLK, CYP4B1, RRH, ABCA2, C8B, NOC3L, TNFRSF11B, IRS1, TBC1D31, CYP4F2, SETX, OR5F1, ZFR2, MRGPRX4, OR5B17, OR8D1, HK3, CALHM1, DPH1, MYBBP1A, GRB7, DUSP23, TYRP1, ZNF561, FANCC, CMKLR2, LBR, CBY1, SLC2A2, HLA-C, RAD51C, BCAM, SYNE2, ELK4, DOCK6, PLK2, OR4D9, SERPINF1, CASP14, ASPN, SLC24A4, APRT, EML2, RAB21, DDOST, ROR2, GARIN5B, RTN4RL1, OR2B3, ZNF860, ZNF665, LIMCH1, CEP120, COL14A1, CFAP58, ZNF513, GPR158, PREX2, ZSCAN12, ABCC6, ABCA9, HMGXB3, STEAP2, UVSSA, CNTRL, KIF1C, MVB12A, MCM7, SLAMF1, TRIOBP, PTPN23, PARD3B, PRMT9, SLC47A1, ENTPD4, NMUR2, SACS, CUL9, EPX, BOLA1, PRKCH, ALKBH8, MYL5, NR1H4, AOX1, MYOF, SYNE3, STAT5A, P2RX7, FRY, PDIA4, ABCA4, DTHD1, PCDH15, F3, OR1J2, LAMB3, SERPINI2, NPAT, CABP2, MOCS2, DAB2IP, MYO5B, NHSL3, CAMTA2, C5, CSNK2A3, CELA1, ZNF268, SMTN, FOXA3, AP5Z1, NCF2, TTLL9, RSPH6A, TNFAIP6, CLCNKB, TCN2, CCDC171, TINAG, PC, HCAR1, IL38, ADH7, ZAN, OR51I2, BPHL, SCN7A, PDGFRB, TMEM181, GIPR, NRG1, CHGA, FOS, SMCO3, IL17RB, TCIRG1, MAN2B1, APOA1, FOXM1, STEAP4, BRCA1, MOK, LIPJ, SCFD2, NLRP14, LRP1B, HSPG2, RIN2, BPIFB4, HYOU1, DOK7, GBE1, CYP2F1, DNASE1L3, DNAH2, PGAM2, FANK1, CIMIP2A, AKAP13, COL6A3, TAAR1, ACE, NGEF, PRUNE2, HDAC4, MEGF10, PLA2R1, FCRLB, PCDHA1, THBS1, DNM2, ZSWIM2, PMEL, TRPA1, TREH, TAAR5, IFIH1, BMPER, OR52E2, GPALPP1, WDR72, ITSN1, ZC3H6, TRPM1, MAVS, PDZD7, TGM7, SIGLEC12, ATXN7, NMBR, TMEM176B, DNAH9, CYP11B2, PLB1, HMMR, ADD1, MYH14, NEIL1, KNOP1, OR4C15, ACAD10, OR10A7, C2CD3, KRT81, ADAMTSL3, HSPA1L, TYR, OR8D4, UNC13B, CD36, LTK, TMEM38A, HELB, PEX1, EFCAB5, KRTAP26-1, PIGT, SPTBN5, TLR3, MS4A13, HADH, TAAR6, COL15A1, GTPBP10, CYP2A13, TLDC2, CYB5R2, TECTA, NDRG1, CIDEA, STPG4, ODR4, DDX19B, CEP290, RELN, DIS3, SKIC3, PROKR2, FAM171A2, ALPP, FAM186A, P2RX4, BHMT, RNF6, CCN6, MYT1, SLA2, NCKAP5, C7, ACBD5, NPFFR1, PLXNB2, TRAPPC11, UBE4B, GGA3, GRHPR, A1BG, CGNL1, WDR11, KCNH6, ADCY6, ADAMDEC1, PRSS48, MFSD12, ZFHX3, NDUFV3, APOD, CYP7A1, PLEKHG5, TAS2R14, EDAR, SYNRG, ZNF404, FAM169A, ENGASE, KDR, CCSER1, PKHD1L1, ACOT13, SACK1H, CCDC81, DBH, VWA2, TNS4, CYP27A1, NLRX1, RIOK2, RASSF4, PCDHAC1, DMPK, BST1, KCNK18, ABCB8, SCNN1A, RNF135, ZFAT, H6PD, CYP3A43, IFNL3, PRX, SPINT1, CNOT12, GLI3, FMN1, TRIM22, PARP4, HSD17B14, KIF20A, SLC22A24, LMNA, UBQLN1, FKTN, CLDN3, IDH1, WSCD1, SPMIP2, SPNS3, MYO16, BICC1, CALCOCO1, SLC6A18, EPHX1, COL4A4, CUBN, QSOX2, SAXO4, DYSF, CFD, SLC7A13, POLR1H, SELPLG, MDC1, TAP1, TMC8, IGHMBP2, CYP2B6, HPSE2, UGGT2, CRYBB3, OTOR, CTRC, GAL3ST2, SLC34A3, CHRNA5, SRMS, ELF1, VIPAS39, MYBPC3, MUC4, SVIL, PDILT, ADRA1A, RAD54B, CYP26B1, CHD1, COL4A3, PAMR1, CBY2, TTR, TBC1D32, TNK2, SLX4, LAMC3, GBP1, MOGS, SLC30A10, RPAP1, THSD7B, CDHR1, SEPTIN10, GEMIN4, FKBP5, PLK4, BEST3, SLC7A8, TRIO, ITGA3, EXT2, GRID1, SVEP1, GJB4, NLRP4, PNPLA7, BCO1, MEP1B, EML1, NLRP5, APOE, OR52A5, TMPRSS2, SERINC2, MYO9A, ZNF155, MDGA1, KLRF1, SSTR5, POLG, CUL7, MPHOSPH8, ADAM17, HAL, COL5A1, ZNF543, NEO1, OR10Z1, ARHGEF10, PHRF1, TCAP, WWOX, COL5A2, GNA14, SZT2, C3orf18, ZNF169, SLCO2A1, FCN2, ETFB, PLEKHG2, RASA1, CLPS, DNASE1, ABCA7, CYP3A5, LYST, MYO1C, ZNF646, PDLIM3, TRAP1, OR51G2, CPOX, VWF, FRMD1, BTD, TRAPPC9, PSMB11, BMP3, CAPN12, LAMA1, WDR38, SLAMF8, LAMB2, CTNNA3, POLQ, NEB, SLC34A1, DVL2, SCN3A, DSC3, IGFLR1, SCN10A, LATS2, GAL3ST3, SPATA17, TEKT2, GRID2, TLR10, SHC2, NPHP3, ANXA11, CDHR2, SPMAP2, THADA, TPO, EXOSC8, GPR37, MUC6, ALDH4A1, RET, GPC1, TMEM222, NEU4, GALNT12, USPL1, SEC14L3, ULK4, CD34, ABCA10, CYP4F3, CLSTN1, COMMD1, SLC22A14, NTMT2, NUP98, SMYD4, PTPN14, CTNNAL1, C8A, RGL1, CR1L, HES3, ERICH6, STOML2, PALM3, ITIH3, PLA2G2D, TOP3A, GCAT, FER1L6, ZSCAN30, CASP7, C2orf81, ALPK3, PTH2R, BLTP2, MRTFA, RTTN, OCA2, LSG1, DLAT, TCF7L1, TSACC, HFE, POLK, PGBD4, PKD1, MAPK8IP2, ETFA, PRR35, TEKT1, FANCI, SLC30A5, PPP6R1, TBXAS1, TSR3, L3HYPDH, ZNF317, OR51S1, POLG2, CCDC127, SEPTIN14, KREMEN2, WRN, PCARE, GZMB, PRMT2IP, ELSPBP1, IGFL1, XYLT1, RTN3, TBC1D2, ABCF1, RIOX2, ICAM1, SEC24D, CPT2, IQCE, SORL1, OR4D6, XIRP1, GEMIN5, POMT1, PIGX, SLC26A4, SYNJ2, SPEG, CMA1, SH3BP2, DEAF1, IL16, TTC38, PAPPA, TEKT5, PHLPP2, DENND3, LEMD1, LGR4, PCTP, SORBS1, CLTCL1, ITGA8, NCF4, PRAMEF12, COL6A6, CHIA, USP53, TTN, TPMT, KCNMB3, IFNGR1, QRICH2, ZNF175, ACAD11, CLDN16, OPTC, FCSK, RGP1, ISX, PIGR, MCEE, SEMA3C, CCDC42, CELSR1, PER3, MAST4, CTH, IL22RA2, BBS9, PCSK6, H1-7, PINX1, ALOX15, SERPINB9, ERCC4, CEP41, MLXIPL, SLC3A1, KMT2E, CCT6B, SPATA31F1, SLC26A6, CAPZA3, MTNR1A, KIAA1614, VARS2, STIM1, SURF6, ST6GALNAC5, FXYD4, CLDN8, LRRC43, ACLY, OSBPL1A, IDH2, OGG1, CECR2, ABCC11, ANKMY1, PYHIN1, ANKS3

Column: 41597_2025_5964_MOESM2_ESM.xlsx-sup_table2b_druggable-RefSeq_Gene
Genes (767): CMA1, ABCG2, ITIH3, CYP7A1, SLC28A2, FCRL3, IL24, F11, APOH, BCHE, ACVRL1, A1BG, CLCN2, GALR2, PARP1, GAA, ADAMTS18, TYK2, CYP4B1, MYLK, TNN, IL17B, PASK, CDH13, CMKLR2, CETP, HNF4A, ITGB6, CA6, OR2H2, ACKR2, SLC22A24, TLR4, ASPN, CFHR2, PSMB8, ITIH1, TNK2, VCAN, BMP8B, FCN1, RIOK2, MAP4K5, CHST4, MTTP, GPC1, PLIN2, SLC39A6, GPRC6A, GRID1, CCL17, MUC6, NAT2, GPR37, P2RX4, PTPRZ1, CYP3A43, HFE, SMPDL3B, FKBP10, SEMA3C, LAMA2, CDH3, TNFAIP6, KYNU, MAPK3, SCG2, TAB1, THBS4, ALDH2, F13B, SLCO2A1, RYR1, CYP26B1, NOTCH4, ADAMTSL4, DBH, DNASE1L3, LECT2, PAH, PLD2, MTNR1A, TTR, C5, LDLR, UGT2B10, ATP2B2, LTBP2, PIGF, RTN3, GNRHR, EPHX2, AMPD3, MUC4, ATP6V1B1, CYP3A5, ITGB4, CACNA1H, MMP20, APOA5, PODN, GH1, COL4A3, CRISP2, LOXL2, TLR1, BTD, TAS1R2, SVOPL, GDF9, CNGB3, LGR5, ITGAD, TRAP1, SERPINB9, CD74, RELN, TINAG, PON3, CD5, TYRP1, BOC, RIPK4, SLC47A2, HPSE2, IL12B, COL7A1, LBP, PLA2G3, LYZ, TOP2B, KLK12, CRB2, BMP3, MC5R, EDAR, SEZ6L2, QPCT, SLCO1C1, PRAP1, LIPE, MANBA, CD320, NID1, SLC22A1, SCN10A, ABCA4, CYP4F11, CHRNA9, FOS, MATN3, ADAMDEC1, EPHA8, NOD2, ITGA8, PCSK7, VCAM1, GRM1, KDR, CILP, ACR, KCNU1, HDAC5, CDK13, MELK, ATRN, MAG, PIK3C2B, NPSR1, COL5A1, KMT2A, S1PR4, UGT2B11, F5, TAAR6, LRPAP1, COL14A1, PLBD1, CHST5, SEMG2, FAT1, ADAMTS5, F2R, IFNL3, STK36, CELA1, ABCA2, SERPINA1, FKBP5, SLAMF1, TPSD1, AGTR1, PAOX, CACNA2D2, UGT2B7, CNTN4, SULT2B1, SMPDL3A, DPP7, APOA1, IL36RN, IRAK4, CR1, GZMB, MYO3A, PLAU, EEF2K, SCN2A, PLK4, SLAMF8, XDH, CDC42BPG, MBL2, SLC6A13, PCSK1, IL1R2, GLI2, SIRT2, CACNA2D3, LGALS3, CPA2, TG, IL22RA2, GIPR, TNFRSF13C, SLC12A6, SRMS, GLP1R, TRPM6, MFGE8, FCER1A, SLC6A20, RECQL, ALDH7A1, GRIN3A, CYP4V2, CFD, TUBB1, EIF2AK4, TRPM2, ADAMTS13, BRD2, ELN, HCAR1, CLPS, MMP14, EYS, ABL2, COL24A1, COL9A1, SLIT1, BMP10, CYP4F3, CLEC10A, SLC7A7, OR2H1, IGF2R, PLEK, MMP9, COL15A1, SLIT3, FCRL5, DCLK3, PDE3A, SLC2A1, BPI, DPYD, ABCB1, TGM6, PLA2R1, ALDH4A1, LATS2, CSF2RB, CYP26A1, GSR, GHRL, SSTR5, TAAR5, SLC22A14, THBS2, CD300LG, RNASE3, KCNG4, HYOU1, SLC12A3, UGT1A1, RTN4RL1, HLA-C, NMUR2, PDE6C, AXL, MRGPRX2, PGLYRP3, FBN3, FCN2, CFHR5, OBSCN, BCAM, SPACA3, PROKR1, PDYN, BOLA1, SLC10A2, COMP, SCN3A, OR4D9, VWC2, SGK1, GFM1, PTPN13, CES1, SPINT4, ABCC6, CLCNKB, ABCC3, CD101, KCNK18, CYP2A7, CDH1, RET, AHSG, ABCC1, HMMR, AURKB, ALOX15, ADAMTS1, SLC29A3, PCDH15, SLCO1B1, GC, ABCA7, MRGPRX4, FGL1, REV3L, SLC47A1, RSPO4, LPAR6, CYP27A1, HABP2, DKK2, LIPJ, EFL1, SLC12A7, CFTR, NEGR1, CCN6, MAN2B1, FLT4, TPCN2, CD109, LILRA1, NRG3, ELSPBP1, LMNA, SLC4A3, SCN5A, TSSK3, MGAT4A, COL3A1, ITGA9, PLOD1, COL5A3, ABCB6, TGM2, FGF22, CACNA1S, APOD, LIPG, IMPG2, PTK2, TGFBR3, DEFA4, NISCH, CYP2F1, KAZALD1, HSD17B14, FGG, CORIN, MYT1, PRSS12, NCOA3, PTK7, GABRA6, NTRK3, DMPK, PI16, MAP3K1, NTN3, LTBP1, UGT2B15, H6PD, CHRNA10, S1PR3, MAST4, NGF, GRID2, NAALAD2, CYP4A22, EDDM3A, BRD4, WNT10A, COL9A2, EPHX1, SLC7A8, MAN1B1, IL11, PPIL2, C8B, PLCG2, AOX1, CHIA, SCN7A, RGS12, UMOD, MASP1, ABCC2, TAS1R1, MST1R, ESRRB, BMP2K, ATP2C2, NKTR, GSN, RIPK3, CASQ2, SI, MASP2, GRK4, SLCO1A2, CYP24A1, SHBG, CST5, CYP4F2, PKN3, GHR, ALPP, ENPP1, AMBN, LTK, CHRDL2, FGF6, PIGT, CDC25B, BSG, ADAM28, ACE, LAMB3, ICAM1, CD300C, MMP11, EPHA10, COL28A1, CASP7, KRT19, ROR2, CELSR3, ADRA1A, CCNH, SRGN, HTT, PLTP, PYGL, CYP39A1, ACKR1, TPO, EPX, SPINT1, PIGR, PLA2G7, ADAM17, EGFLAM, CHRND, CD3G, SREBF2, LAMB1, CNGB1, WNT16, APOL1, GAK, SLC13A2, TTN, SCNN1A, NPC1, SIGLEC1, NID2, PSMB11, PNMT, HSPG2, ACLY, CCL1, SULT1C2, FZD10, RPN2, OPTC, PTPRB, PCSK5, CD300LF, PARP2, CYP2B6, SLC22A10, SLC1A7, ABCC10, SPEG, UTS2B, FRZB, MGST2, EPHA2, CPA3, BMPER, IFNGR1, COL16A1, FAT3, FGF5, PMEL, TLR10, TRPM4, RHCE, BST1, NTRK1, C8A, SCRG1, PRKCH, GPNMB, XYLT1, PKD2L1, TRPA1, CYP3A4, EDNRB, CHGA, TYR, BLK, LHCGR, LYZL1, VWF, PTH2R, GPX2, DDOST, LAMB2, COL5A2, CD163L1, KCNV2, CPT2, POLE, FASN, COL18A1, KL, FMO3, LRP8, MSTN, SLC22A16, TMPRSS2, IL38, GRM6, PDZD2, SLC10A1, KCNB1, CPT1B, RRH, AAK1, DST, ACACB, LAMC3, SELPLG, PROKR2, PDGFRA, MEP1B, GPR20, USH2A, ABCB8, CYP19A1, DEAF1, GALC, PTPRF, PLK2, ABI3BP, MAPK1, SLC22A4, ERBB2, FAAH, CR1L, ATP7B, SIGLEC12, SCNN1B, BCL2A1, PLD1, CTSF, ANKK1, ADAMTS4, ADAMTS2, LAMB4, HTR2A, PARP4, CMKLR1, ST3GAL4, CHRNA3, ROS1, IL17RB, MC1R, FREM1, FAT4, TGM3, P2RX5, HMCN1, F3, ENPP3, CNTN2, NRG1, IL20RA, OR1J2, CHL1, TAAR1, BPHL, COL6A6, CD244, TCN2, SERPING1, CHST8, MELTF, CTRC, LGR4, IL17RA, MAP4K1, CAPN2, TLR3, NR1H4, RPS6KB2, TRPM1, BHMT, IL27, NOTCH3, CDK18, DMP1, CLSTN1, ADAMTSL3, PDGFRB, COL6A3, WNK4, THBS1, MMP21, TRIO, PDE11A, IL2RB, TOP1MT, NEK1, STAT5A, NOD1, CD34, BCR, IL17F, DMBT1, CDC7, ADAMTS14, GUCA2A, ITGA3, FASLG, ERAP1, PINK1, COL4A4, RELT, GANC, ADAM8, TBXAS1, FKBP9, ITGAE, MAP4K2, CD36, ZP3, MAP3K19, APP, HPX, PLAT, TAF1A, ODC1, TNNT2, TNC, C7, FKTN, HLA-DOB, CYP2C18, MOK, ATG4B, DNASE1, BRCA1, IL11RA, LAMA1, DHRS7C, CHRNA5, TRPM8, SLC5A4, NMBR, ADH7, SLC22A9, KLHL10, VSIR, TNFRSF25, APOE, IGFALS, SCN8A, COQ8B, MAPT, NECTIN3, IL16, CPZ, HRC, FCER2, PLA2G2D, TLL2, KCNH6, CYP11B2, ALOXE3, LIPK, ABCA3, CELSR1, TPMT, VWA2, ABCC11, ULK4, NOS3, HTRA3, TF, SCUBE2, HDAC4, PAPPA, TDO2, GPI, QSOX2, PIK3C2G, TRIB3, AGER, INSR, PYGM, OTOR, FGF1, PIP, SLC28A1, PRF1, PPID, BPIFB4, HTR1E, GABBR1, LRIT2, SLC6A18, CHAT, CADM3, PAM, P3H1, CTSB, LAMA5, PRTN3, KEL, PKHD1, CFB, SOAT1, NPFFR1, COL12A1, SLC5A9, TNFRSF11B, ULK2, FPGS, CHRNB1, LIPI, SERPINB8, PIK3CG, RYR3, ABL1, MYH6, CLCN1

Column: 41597_2025_5964_MOESM2_ESM.xlsx-sup_table2b_druggable-UCSC_KnownGene_Gene
Genes (760): ALDH4A1, MSTN, PSMB8, CD300C, COL18A1, SOAT1, GPI, TYRP1, LAMB4, ADRA1A, PLEK, CD74, LAMB1, KYNU, ABL2, CORIN, MAP4K2, IL36RN, FAT4, HDAC5, KDR, ABCB6, ADAMDEC1, IL27, GPR20, HPSE2, SPINT1, HRC, SLC7A8, ENPP1, BPIFB4, IL17RB, SRGN, TF, CYP39A1, ATP6V1B1, ABCC1, TYR, EPHX1, MAPT, LIPG, CYP3A5, NMBR, CMA1, SEZ6L2, HFE, ATP2B2, CYP2F1, NTN3, MAPK3, CYP4F3, GAK, CFD, CYP27A1, UGT2B10, LAMB3, FKBP5, SLC5A9, FCRL5, CELSR1, GANC, CR1, CA6, LHCGR, BLK, PRSS12, ACACB, P2RX4, SCN8A, KLK12, ITGA9, SERPINB8, COL5A3, COL6A6, MMP9, DDOST, MELTF, SLCO1B1, HSD17B14, NOD2, BCR, EIF2AK4, F5, SLC5A4, CLCNKB, C7, PLD2, ABCA7, FASLG, ACVRL1, LAMB2, PCSK1, ASPN, PODN, CHRNA10, PLOD1, OBSCN, RYR3, DCLK3, SVOPL, CR1L, APOL1, TNFRSF13C, ACR, OR2H1, SELPLG, NGF, LMNA, DMP1, PLBD1, NTRK1, BRD2, PIGR, AOX1, PYGL, PLD1, TTN, KCNH6, ADAMTS1, PAH, GH1, ADAMTS13, MGAT4A, LGR4, DPP7, LGALS3, APOA5, GRK4, COL5A1, IFNL3, UGT2B7, GSR, IGFALS, SEMA3C, ITIH3, CES1, HABP2, MELK, STK36, PRTN3, FGF22, AXL, ADAM28, NRG3, PKN3, PI16, GIPR, GRM6, MEP1B, CLCN2, SULT2B1, TINAG, LTK, APOA1, TAS1R2, SREBF2, TAB1, CD320, LAMA2, CADM3, FAT3, TAF1A, COQ8B, CD244, CFHR2, RTN3, CHRNA5, MMP21, COL9A2, KCNU1, CFB, TLR3, CNTN4, PYGM, SLC28A1, ADAMTS14, DEFA4, FKBP10, FGF5, SCN5A, IL11, ATP7B, PDE3A, RET, UTS2B, CD109, CHIA, MANBA, CD34, PPIL2, PRKCH, MOK, CNGB3, SCRG1, OPTC, KLHL10, TAAR5, ICAM1, SMPDL3B, ALDH7A1, PTPN13, SSTR5, LPAR6, DST, BCAM, MMP14, ULK2, ALPP, SLAMF8, RHCE, DHRS7C, IL20RA, PLA2R1, SERPINB9, MFGE8, CTRC, ADAMTS5, EPHA2, F3, PLA2G7, PDE11A, GLI2, CHRND, PIK3C2B, CRB2, SCNN1A, NPFFR1, ITGB4, KCNV2, BPHL, GALC, PDGFRB, SLC6A18, CYP3A4, VSIR, SCN7A, CD5, SIRT2, CILP, MAST4, TPMT, IL11RA, GNRHR, IL38, SLC22A16, EEF2K, MYH6, SHBG, ALOX15, CCL1, NOS3, NRG1, ITGA3, PTH2R, AGTR1, FGF1, CYP11B2, PLA2G3, TBXAS1, CYP3A43, CHRNA3, PCSK7, QSOX2, LRP8, SCNN1B, ABCG2, SLC22A10, PLK4, F2R, AAK1, ADH7, NEGR1, THBS1, ENPP3, CYP2B6, TDO2, STAT5A, VCAM1, RELN, LYZ, BOC, CPT2, ABCC2, APOH, FKTN, GFM1, ITGA8, IL16, SGK1, XYLT1, C8B, PARP2, MAN2B1, BCL2A1, HTRA3, S1PR3, PROKR1, MTTP, TAAR6, ANKK1, OR1J2, AMPD3, COL3A1, BRCA1, HMCN1, DMPK, MST1R, APOD, RIPK3, IL12B, ALOXE3, GPRC6A, NAALAD2, SLIT1, MAP3K19, MYT1, P3H1, PLTP, HYOU1, FGL1, PTK7, ADAMTS18, TNK2, USH2A, SLAMF1, SLC13A2, GC, TPSD1, KCNB1, CPA2, CYP26B1, IL17B, LECT2, MRGPRX4, CDK18, CDH13, C8A, RELT, FCN1, KEL, CPZ, OR4D9, BRD4, CST5, PKD2L1, LRIT2, COMP, ESRRB, BCHE, CRISP2, SLC6A20, IFNGR1, THBS4, LIPI, CELSR3, SLC2A1, SLC29A3, GPNMB, ADAMTS2, APP, CACNA1H, S1PR4, ATG4B, CHST4, RIOK2, KMT2A, CLCN1, EYS, PON3, IL1R2, GAA, TG, SLC39A6, PARP1, CMKLR1, ACLY, TRIO, ZP3, ERBB2, TNNT2, SPINT4, WNT16, SLC7A7, OR2H2, SCN2A, MBL2, TGM6, NPC1, FBN3, MAPK1, BOLA1, BMP10, TPCN2, CLEC10A, COL5A2, NISCH, FKBP9, ADAMTSL4, BMP8B, PDYN, ABCC6, RPN2, LYZL1, ELN, NID1, GLP1R, VWA2, PAM, LAMC3, APOE, C5, ROR2, CDC42BPG, PLK2, LTBP2, FAT1, EPHX2, HMMR, EDAR, PLCG2, FGG, XDH, CASP7, TSSK3, VWF, CETP, CHRNA9, NTRK3, ITGB6, NCOA3, POLE, CD3G, ADAMTSL3, GUCA2A, TLR1, MASP1, GHR, LBP, PIGT, LDLR, CSF2RB, FLT4, RECQL, ODC1, EPHA8, TRPM8, PNMT, PKHD1, CDK13, GPX2, F13B, UMOD, BTD, FCRL3, PPID, ABL1, SERPINA1, RPS6KB2, CD101, COL14A1, TRPM1, EPHA10, RNASE3, HPX, EGFLAM, MAN1B1, IL17F, CFTR, FGF6, MRGPRX2, HNF4A, CNGB1, GSN, EPX, ERAP1, FASN, TNN, RSPO4, MMP11, ST3GAL4, CASQ2, A1BG, COL28A1, SLC6A13, IL24, PSMB11, PDGFRA, WNK4, PAOX, SLC10A2, TYK2, COL7A1, HLA-C, TLR4, IGF2R, CYP4A22, TLL2, IL22RA2, HDAC4, KL, TGM3, WNT10A, CHST8, TGM2, ABCA3, DNASE1, CMKLR2, MMP20, FREM1, SLC22A9, MTNR1A, COL6A3, ADAMTS4, GRM1, NAT2, MATN3, MAG, VWC2, ITGAE, F11, CD300LG, SPACA3, BMP3, CYP2C18, BMP2K, ATRN, SRMS, CDH1, PCSK5, CHAT, GABBR1, SLIT3, CELA1, TNFRSF25, INSR, FCER1A, ELSPBP1, KAZALD1, LRPAP1, GRID2, LGR5, TNFAIP6, SCN10A, CD300LF, GRID1, SLC28A2, SIGLEC1, LIPE, CD36, FCN2, TNC, HCAR1, CFHR5, NOTCH4, TCN2, TUBB1, PTPRZ1, LIPK, P2RX5, CCL17, SIGLEC12, ABCB8, COL4A4, SMPDL3A, MUC4, PIK3CG, H6PD, FPGS, KCNG4, CDH3, SLCO1C1, TRPA1, GABRA6, NPSR1, CYP4V2, ABCA4, BMPER, CCN6, PLAU, SLCO2A1, CHGA, UGT2B11, COL12A1, ABCC10, CLPS, PASK, CYP2A7, PRAP1, CAPN2, PRF1, CHRNB1, FOS, NECTIN3, ACE, CYP7A1, MUC6, SCN3A, LIPJ, TPO, PMEL, BSG, LAMA5, LATS2, TRPM4, PINK1, CYP4F2, CNTN2, CYP24A1, RRH, TOP2B, ALDH2, NEK1, UGT2B15, PCDH15, ROS1, EDDM3A, ABCC3, SCUBE2, REV3L, AURKB, SCG2, SI, MAP4K5, LTBP1, COL24A1, DKK2, SEMG2, TAS1R1, SLC22A1, DPYD, TRAP1, SULT1C2, PDE6C, UGT1A1, TLR10, CCNH, CDC25B, ABCA2, GHRL, SLC12A3, QPCT, SLC22A4, IL2RB, COL9A1, CYP4B1, FMO3, SLC12A6, PLIN2, PAPPA, TNFRSF11B, ABI3BP, SLC22A14, IMPG2, PTPRF, ATP2C2, VCAN, TOP1MT, PROKR2, PLA2G2D, NOTCH3, HTT, MAP4K1, MYLK, DEAF1, NKTR, HSPG2, SERPING1, FCER2, NMUR2, LAMA1, IL17RA, NID2, EDNRB, AHSG, GPR37, KCNK18, HTR1E, BPI, BHMT, COL15A1, CYP19A1, THBS2, FAAH, MGST2, CYP26A1, MC5R, BST1, CLSTN1, PGLYRP3, SLC47A2, GZMB, TMPRSS2, SLC22A24, CACNA1S, ACKR1, CTSB, PIGF, SLC12A7, GRIN3A, CD163L1, CHST5, CYP4F11, SPEG, CTSF, PLAT, ADAM17, IRAK4, DBH, NR1H4, TTR, GDF9, ABCC11, SLC4A3, SLC47A1, RIPK4, COL4A3, PIP, AGER, MYO3A, FRZB, ADAM8, PTPRB, RGS12, PTK2, MAP3K1, CACNA2D3, ITIH1, DMBT1, HTR2A, CHRDL2, SLC10A1, TRPM6, PDZD2, ITGAD, PARP4, TGFBR3, RTN4RL1, AMBN, CPA3, PIK3C2G, LOXL2, ABCB1, TAAR1, CDC7, RYR1, CHL1, MASP2, TRIB3, TRPM2, FZD10, SLC1A7, OTOR, GALR2, CACNA2D2, NOD1, ULK4, GPC1, DNASE1L3, SLCO1A2, COL16A1

Column: 41597_2025_5964_MOESM2_ESM.xlsx-sup_table2b_druggable-Ensembl_Gene
Genes (756): PIGF, COL6A6, PTK2, TTR, CELA1, SLCO2A1, CLCNKB, SLAMF1, ADAMDEC1, KL, CMKLR1, ERAP1, PIGT, HDAC5, APOL1, HDAC4, SLC13A2, UGT2B15, TRPM8, CHRNA3, COL9A2, BLK, PI16, CTSB, PLAU, NPC1, PDGFRA, PAPPA, VWF, ROR2, SCN2A, SLC39A6, FGF1, COL24A1, PCSK5, AAK1, MAN2B1, ADAMTSL4, NOTCH3, CDC7, STAT5A, MMP21, BTD, SCN5A, TNFRSF13C, FBN3, LGR5, PKHD1, ACKR2, VSIR, LTBP2, RELN, MASP2, NTN3, SLCO1B1, CILP, TLL2, PTPRF, IL11RA, PDE3A, CACNA1S, CNGB3, TYRP1, IRAK4, TRPM4, TGM6, SRMS, FAT1, SCN7A, KLHL10, SSTR5, INSR, IL12B, CHRNA5, ULK2, GHRL, BPI, ABCB8, C8B, FASN, DKK2, MYLK, ADAMTS4, VWC2, DPP7, CSF2RB, KAZALD1, TAAR1, GRID1, PDZD2, CYP3A5, GRIN3A, MGST2, HTR2A, CD300LF, XDH, ADAMTS14, F13B, CLSTN1, CA6, IL20RA, FKBP5, FGL1, RGS12, ALOX15, NMUR2, BMP10, HFE, TLR10, CPA2, PTPRZ1, ITGA8, BRCA1, CCL17, ROS1, SLC5A9, H6PD, CYP11B2, EPX, PLCG2, SERPING1, HCAR1, ADAMTSL3, LAMB3, FAT4, EPHX2, CD74, SLC47A2, HMMR, TAF1A, TG, KCNK18, ALDH4A1, RPN2, ABI3BP, SVOPL, RYR3, SIGLEC1, MMP20, GSR, CADM3, WNK4, NID1, PKD2L1, F3, ENPP3, SLC22A9, LAMB1, NTRK3, COL14A1, SLCO1A2, COL12A1, ELSPBP1, CYP2A7, LYZ, HPX, TCN2, TNFAIP6, ABL2, CHRNA10, KCNU1, UGT1A1, NISCH, EGFLAM, RET, OTOR, CTRC, BOC, GRM1, AGER, CHRNB1, MTNR1A, SLC10A2, CDH3, OR2H1, NID2, HYOU1, CYP26A1, OR4D9, FMO3, SLIT3, MMP11, TNFRSF11B, PLEK, CST5, CCL1, GAA, IMPG2, PTK7, PRSS12, ATRN, ADAM28, PROKR2, MAG, PRTN3, FCRL5, GIPR, CRB2, TGM2, SCRG1, PARP2, SPINT1, SCN8A, GALC, PIP, ABCC3, BSG, CMKLR2, KDR, UGT2B10, ADAM8, SERPINB9, PIGR, COL5A1, CDC42BPG, TAAR5, PON3, PLTP, SLC1A7, TYK2, CYP4A22, MTTP, PASK, APOH, SHBG, TMPRSS2, VWA2, CORIN, SLC7A8, PRF1, PCSK1, QPCT, CHST4, CELSR1, OR1J2, UTS2B, PYGL, PAM, ENPP1, NOTCH4, AOX1, SLC22A16, SLC12A3, CCN6, LYZL1, FAT3, SLC22A24, SCNN1A, CYP4B1, PIK3C2G, HRC, MSTN, P3H1, GUCA2A, MRGPRX4, CDH1, C5, AURKB, KMT2A, RRH, MGAT4A, POLE, CPA3, PMEL, CFHR2, MST1R, SULT2B1, GPNMB, MAP4K1, TLR1, FKBP9, TRAP1, BRD2, SLC2A1, TAB1, MBL2, ABCB6, PINK1, QSOX2, IGF2R, ALPP, C7, TRPM6, FKTN, MC5R, MAN1B1, FGF22, VCAN, CHGA, SLAMF8, NPSR1, CYP24A1, TPSD1, ITIH1, EFL1, UMOD, NOD2, PDE6C, LECT2, ACKR1, SLC29A3, DMP1, NKTR, APOA5, GC, CLCN2, PIK3C2B, ACR, MOK, APP, EEF2K, HSD17B14, TRIB3, CACNA2D2, EDDM3A, TNK2, CHRND, GSN, EPHA8, HMCN1, FGF5, CHL1, IL27, DCLK3, LMNA, CDK18, LAMA2, MYT1, BCL2A1, MMP9, PAH, SEMG2, ITGA9, SMPDL3A, NPFFR1, THBS4, IL24, SIRT2, TRPA1, SULT1C2, MYH6, MANBA, CCNH, ABCC10, CRISP2, HTR1E, COL5A3, TNFRSF25, SLC10A1, COL7A1, TBXAS1, DHRS7C, BRD4, SCG2, CNTN4, IFNGR1, CLPS, SLCO1C1, CYP3A4, LRPAP1, MYO3A, PLA2G3, ITGAE, SERPINA1, SIGLEC12, HTT, BOLA1, LOXL2, THBS2, MAP3K1, KLK12, ADRA1A, PPID, CTSF, FRZB, PIK3CG, GZMB, SPINT4, ITGAD, SLC6A20, IL2RB, LIPG, ABCC11, CD244, IGFALS, IL1R2, AMPD3, NOS3, PLK4, BMP8B, NEGR1, LGALS3, CLCN1, HABP2, MMP14, HTRA3, CELSR3, CYP27A1, COMP, ABCC1, ATP7B, CYP3A43, ADAMTS2, FPGS, COL3A1, SLC6A13, TRIO, BMPER, ELN, PLD2, ITIH3, CD109, SLC6A18, GPR20, CNTN2, MFGE8, MAPK1, LAMB4, ITGB6, EPHA2, COQ8B, COL4A3, ALDH7A1, BPHL, ICAM1, PLIN2, SGK1, ITGB4, NMBR, BCAM, TTN, COL15A1, CFHR5, ADAMTS13, F11, IL36RN, DPYD, LAMA1, LTBP1, FASLG, PARP1, BST1, SLC7A7, PODN, SRGN, SREBF2, S1PR3, UGT2B7, RSPO4, SERPINB8, MAPK3, MAP4K2, PGLYRP3, SLC4A3, MRGPRX2, IL17RA, APOD, TAS1R2, ACACB, SLC28A1, LIPK, BMP2K, SEMA3C, RPS6KB2, NTRK1, BMP3, TLR3, ACLY, HNF4A, MASP1, ABCG2, CYP26B1, F2R, CAPN2, ACE, FCER1A, PTPN13, RTN3, OBSCN, ANKK1, C8A, NAT2, LDLR, S1PR4, CD34, CYP19A1, IL17F, SEZ6L2, GRID2, AHSG, IL38, USH2A, RELT, MELK, PLBD1, CHST5, GAK, TPMT, SLC47A1, CD5, KCNV2, NGF, SCUBE2, PLA2G2D, ABCA3, GHR, SLC22A10, DEAF1, CHRNA9, TRPM2, KCNB1, TNN, IL17RB, ADAMTS1, EIF2AK4, F5, PLA2R1, CACNA2D3, ACVRL1, A1BG, GPRC6A, FCRL3, BPIFB4, ATG4B, SMPDL3B, ULK4, SLC12A6, LRP8, LGR4, TAS1R1, FZD10, LAMC3, MELTF, MUC6, GRK4, TSSK3, MAPT, NR1H4, FCER2, PTH2R, SLC22A4, GANC, COL5A2, ZP3, NRG3, RYR1, NCOA3, IL16, LHCGR, KYNU, PLAT, CPZ, IL22RA2, WNT10A, TRPM1, KRT19, MUC4, GABBR1, SI, ADAMTS18, TYR, CD300LG, HPSE2, CDH13, PLD1, GPC1, TNNT2, DMPK, FCN2, SLC12A7, TAAR6, ST3GAL4, ABCC6, CYP4F3, ALOXE3, EDAR, DNASE1, TOP2B, OR2H2, FOS, SLIT1, CES1, GALR2, PARP4, IFNL3, IL17B, ABCA4, SLC28A2, ASPN, HLA-C, FLT4, IL11, CHIA, PSMB8, GPX2, TNC, P2RX4, NEK1, SPEG, LIPJ, OPTC, PYGM, SCN3A, VCAM1, KEL, CETP, LAMA5, NRG1, WNT16, ALDH2, NECTIN3, SPACA3, ERBB2, MAP4K5, FGF6, THBS1, DDOST, CASP7, RNASE3, COL6A3, PLOD1, DNASE1L3, SCNN1B, GPI, KCNH6, DBH, STK36, MAST4, REV3L, LIPE, RTN4RL1, FCN1, CYP2B6, GRM6, GNRHR, MAP3K19, RIOK2, CD3G, ODC1, BCHE, LRIT2, APOA1, SLC22A14, COL4A4, LATS2, PPIL2, SLC5A4, DST, CFB, FAAH, FGG, LAMB2, LTK, SOAT1, CD36, PCDH15, RHCE, TGFBR3, COL18A1, ABCA7, KCNG4, CPT1B, ATP2C2, EDNRB, CDK13, CDC25B, CHRDL2, LBP, HSPG2, PLK2, CYP7A1, CYP39A1, TUBB1, CHAT, NOD1, CFD, LIPI, ABCB1, PSMB11, CD300C, EYS, GPR37, FREM1, TOP1MT, PRKCH, DEFA4, AMBN, CHST8, XYLT1, COL28A1, GLI2, PDGFRB, COL9A1, NAALAD2, RIPK3, PROKR1, CYP4F2, CNGB1, MEP1B, PKN3, EPHA10, PTPRB, BHMT, COL16A1, PNMT, CPT2, CFTR, SELPLG, CR1, SCN10A, PCSK7, ITGA3, ADH7, EPHX1, GLP1R, PLA2G7, ABCC2, CMA1, CD320, ADAMTS5, TDO2, CLEC10A, LILRA1, AGTR1, CR1L, TF, GFM1, ABL1, CASQ2, PDYN, AXL, CD101, RECQL, GDF9, CACNA1H, DMBT1, ESRRB, MATN3, CD163L1, ATP6V1B1, CYP4F11, SLC22A1, BCR, LPAR6, TPO, CYP4V2, APOE, ATP2B2, FKBP10, RIPK4, PDE11A, ABCA2, ADAM17, UGT2B11, CYP2F1, TINAG
